Paper: PMC6765259 (part 2 of 2)
Gene lists read by software from the paper's tables and supplementary files (Rummagene). Names were converted to human gene symbols, whatever the organism studied; row order is not kept.

Column: pnas.1912459116.sd08.xlsx-Sheet1-Gene
Genes (1616): RPS29, HNRNPUL2, EPHB3, ZBTB26, SPEG, ABCF2, TAF10, ITCH, MTURN, ANKS1B, STAMBPL1, ATP5MC1, CSMD1, TRAF5, PDZD8, LAMP1, RNF169, AP5B1, ZFTA, YES1, CSE1L, SNAP29, PRDM8, TYW3, ALDH7A1, BNIP3, CREBL2, LIFR, CALM2, ERC2, ALDH18A1, USP34, RTL5, FDXACB1, GBF1, MOB3C, SLC35G1, GXYLT1, USP49, UBXN2A, KNTC1, TRIM13, CEP128, TCHH, ANTXR2, TEX10, PPP2R5A, FGF5, PIEZO2, ATAD2B, TERF2, RASA3, ZNF141, TTC28, ETS2, ATP5F1E, ARID1B, NDC1, DDX60L, EPS15, PTPRB, SPTY2D1, ADGRL3, FANCD2, GSTM4, BAG4, ZNF557, ARRDC4, KIAA0232, ZNF613, ZCCHC14, CHST2, AGAP1, PAQR4, SLC25A36, SRPX2, NDE1, SLC1A4, CAB39, FBXO22, EHD1, YTHDF3, TNRC18, CUEDC1, MRE11, CDKAL1, HAPSTR1, SFT2D2, CDT1, JADE1, KDM5A, MIA3, CENPC, TMEM38A, KIAA0040, ANO2, FOXC1, ARFGAP2, FRYL, ZPR1, SMCHD1, EML6, DCTN5, LRIG3, KIAA1549L, BICD1, FSCN1, NUDT21, GFER, PABPC1L, ETFB, SMNDC1, DCHS2, RALGAPA2, PLA2G12A, PDLIM2, ZNF70, PRMT6, ZNF407, CLCN6, MPHOSPH10, KARS1, PPP6R2, BPNT2, ARHGAP32, SYTL4, NEIL3, ZNF526, PCNT, RPF2, ATP6V1B2, UTP4, TMEM37, UNKL, BTRC, ARHGAP11B, AP4M1, OTX1, PANK2, NUAK1, KCNQ3, PPP2CA, COPS2, POLD3, TENM3, ZDHHC5, BMS1, FRAT2, TOP2A, KIAA0319L, RFX3, GABPB1, TMEM42, DUSP16, CORO2B, SEMA3F, NUCLEOLIN, MRPL32, DENND1A, PUS1, RBMXL1, PPP2R5C, ZNF850, TEX261, SNX11, DESI2, SDAD1, GINS4, TSLIG2, SNX30, CHORDC1, CASP3, CENPF, SLC10A5, CDCA5, EEA1, GPATCH2, INTS9, TUBE1, GDF11, HS6ST1, ZZZ3, OTUD1, VCPIP1, DRP2, SCAF11, TOR3A, SMO, RAP1A, SLC18B1, TNRC6C, ARMH3, CREB5, AGRN, CRYBG3, TASP1, WDR26, GMPS, HP1BP3, KIRREL1, PHF10, CHST10, PYGO2, RGS3, ACAD11, HNRNPDL, CNST, DUSP7, RNASEH2C, THY1, MCM10, MYEF2, NBPF1, KLHL12, KIF18A, DYNC1LI2, SLC30A7, JAM3, SREK1IP1, ARHGAP26, CCDC97, FUT8, QTGAL, PLXNA3, AK4, SYT16, RPL37, RAPGEFL1, UBFD1, CMTM4, SMIM10L1, COA1, KLHL23, FANCM, JPH2, FBXL20, THRA, FBXO30, NBEAL1, HIP1, CKAP2L, GPR3, EPB41L1, FAM234B, RIF1, RCHY1, DESI1, MB21D2, KIAA1328, RUSC2, SLC35F3, ADSS2, PPIG, SLC39A14, CEP295NL, RESF1, MCM8, C2orf42, RALGAPA1, UCK2, DENND6A, MTHFSD, ABRAXAS2, ZNF530, POU5F2, INAVA, ASH1L, LMAN1, CC2D1B, RPAIN, CDKN2C, NCOR1, MOB1A, TSGA10, CHML, UBQLN2, PAK4, NLGN2, COG5, CHMP1B, LRATD2, DDIAS, UBE2K, PPP2R5B, UNK, ZNF449, CXorf38, OPHN1, FZD8, CNOT3, C1orf198, PRR14L, FAM217B, SLC29A4, STK10, DBR1, ACOX1, PITPNA, SRBD1, INPP5E, ZC3H12A, TRIM2, SKA1, HMBOX1, ARSJ, PEDS1, NEURL1B, ZNF326, TUB, ZNF367, SNN, TENT5A, TNKS, CKAP2, ZNF844, WDR12, REEP5, TFIP11, AP1S2, MED28, MVK, SASH1, AHNAK, SGO2, AZIN2, CYB5R1, MCMBP, ANO8, SLC7A11, KIFC2, NACA, SEC11A, RNGTT, POLH, RASSF1, NSA2, SYS1, GATAD2B, NDFIP1, ACSL4, CYTH2, AARS2, OGT, MACO1, HACD3, ORC4, TIMM22, H2AC11, CBX2, GDAP2, COA7, RNF24, SLC7A2, MIB1, SLC9A8, PSMG4, CKAP4, DTX4, BTAF1, PIK3C2B, ETF1, ADAM32, UTP20, PTGR3, FBXW2, ZNF335, NDEL1, MRPL27, TOR1AIP2, MTCL2, GRHPR, PATJ, UBTD1, POLR1G, ZNF438, SFXN2, GTF2H5, MGAT3, ZFAND4, MMUT, DCP1B, SAMM50, SYT9, HNRNPD, POLR3G, IPO5, KRAS, SPRING1, SLC2A11, INSYN2B, KRABD5, NMD3, DENND4A, RNF213, TRAF2, KLF7, RWDD2A, CYCS, ARMCX5, ZNF653, MOSMO, SLC61A1, CEP135, CNP, FKBP14, PTAR1, C2orf69, TIMP2, EXOC6B, NDUFA10, CEP295, CASP8AP2, FBXO41, RASAL2, WIPF2, PCF11, YJEFN3, PABPC4L, KRT15, EIF3A, STARD8, HASPIN, SGCB, GPI, ZCCHC7, PRMT2IP, EFNA3, GLRB, ZFP36L2, FADD, GAS1, HOXA13, DLG5, SUGT1, LUC7L3, WDR70, ARLN, EPHX1, CREBRF, AFDN, UBA52, ZNF507, ZDHHC17, SLC1A3, GLCCI1, ACER2, BMP5, LMBRD2, FBXO31, THOC5, BEND3, DNAH11, LLPH, ZMYM2, ACTR8, DCAF10, GINS2, ZNF404, STX12, RP2, TIPARP, FBXL17, ADAM9, JMJD6, MEAK7, CDK5RAP2, TTC7A, CHTOP, ZNF251, CTTNBP2NL, ZDHHC23, PLEKHH1, SH3GLB1, SNX8, TBC1D14, SH3RF1, MSI1, ASAP2, UFM1, CHAF1A, JAG1, SYNJ2BP, ZC3H4, ARID5A, DCLRE1C, ELFN1, DHX8, CNDP2, MAP4K2, SERF2, MZT2A, MED13L, ADPRS, SFPQ, CHST6, EIF5A2, DCAF7, DCAF4L1, TMEM63B, CHLSN, TATDN2, SH3RF2, SH2B2, URB2, GIT2, EEFSEC, ZBTB37, GPRASP3, PXMP4, SMYD4, EP400, ESS2, DCUN1D4, EXOC4, KIF14, PNN, ZBTB11, GTSE1, SHCBP1, SSH2, DHX15, ELOA, AKAP11, TP53INP2, PGK1, SS18L1, ZNF333, ENTPD4, AFG2A, EIF2B4, E2F1, RDH10, SIRAL2, ZBTB18, HNRNPR, OSER1, ZNF789, PASK, CD164, ATXN1, RAD1, PHF12, LRCH3, OTULINL, CASP2, PPP4R2, TOMM70, TUBB4A, GSKIP, NCOA6, EIF4B, WDR76, UBXN7, MSH6, NAIP, AMBRA1, PARD3B, LRRN1, JMJD1C, CENPI, DMAC1, RANGAP1, ARRDC3, RAPGEF6, CECR2, ADAM19, INO80, CDC6, RAPH1, KLHL22, UQCRB, ACVR2A, CHCHD7, ZNF624, USP27X, LBR, ERCC6, INTS6, LAMTOR3, LRRC4B, NCS1, TNS1, DZIP1, NTNG1, NECTIN1, SSH1, CDK6, HADH, ARL5A, SAP18, UNC119, MAGI3, PDHA1, TTC14, GEN1, NDUFS1, CLEC16A, ECPAS, XPNPEP1, ETAA1, NT5DC3, METTL15, IER5L, ASTE1, SNX33, KCTD9, QNG1, DDAH1, RIPOR2, DOCK4, OSBP, NANP, USP3, NUDT11, MAST4, SAGE1, SCCPDH, BLMH, DGCR2, PSMD11, SF3A3, ZNRF1, DERL2, MMP24, CRPPA, CCNT2, SSR2, CALM1, CCDC171, SYNGR1, PARP4, DOT1L, HDLBP, WASHC4, RPL14, NCOA7, C2CD4C, DSE, NUFIP2, CLASP1, DNAH1, PCYOX1, BLTP3A, TLNRD1, IMPDH2, ZNF630, SH3GL2, ADAMTS17, SEMA4C, RBMS3, MICAL2, SZT2, ZCCHC18, CERK, CENPO, SIN3B, RRP8, YOD1, MAP6D1, RPS19BP1, FZD2, RSAD1, SBF2, WASF2, ZC3H14, TMED5, NLRX1, CHRNA10, ARRB1, ZNF16, WWP2, ATM, PRKCD, EIF3F, PHC2, BUB1B, TRIM66, MYO18B, NAA40, STK39, SRRM3, CYB5D1, PIGO, UBASH3B, SLC25A3, RANBP17, MAPRE1, AP5M1, RGS7, KIF13B, MICAL3, SETD1B, SLC25A24, PDLIM3, NAF1, PEAK1, HTATSF1, BCLAF3, KIFC3, DHX32, KLF5, ZNF217, CHKA, NABP1, BIN1, ZYG11B, ATP6V0D1, KIF11, PLD5, PRIM2, CTDP1, DIS3, SLC39A1, ARHGAP17, METAP1D, TTYH2, SPARC, SLC25A29, GMEB2, CCDC86, PIF1, FKBP11, BARD1, LRIG1, SMIM13, DZIP3, NASP, SCLT1, SERINC1, WHAMM, DIPK2A, CAMLG, TTBK2, WDR25, UBE2Q1, RBSN, MFAP1, SLC26A6, MLLT10, CSMD3, CCDC138, ZNF667, SEMA3A, MLEC, NAV3, AACS, MICALL1, DMXL1, H2AJ, CCDC93, SDF4, HSPA4, MTPN, FNIP1, OTULIN, E2F2, IL7R, PTK2, HHIP, DUSP11, PCLO, POGK, SPIRE1, RNF103, PFKP, ZNF81, CHRNA5, MAGEA11, PML, MAP3K10, WDR73, SNAI1, SLC16A12, CTSC, TM2D2, NOTCH2, MCL1, KCNA2, GDPD5, SEMA3C, IER3IP1, MTHFD1L, PAK1IP1, PHKB, CTDSPL2, TBC1D31, HAT1, GAB1, IFT122, ARID2, TRIB1, B4GALNT4, DOCK5, RFX1, SPRED3, BRINP1, KIAA1143, ZNF276, ZNF248, HGSNAT, NR2C2, DST, MOB3A, CREBBP, KDM2B, TENT4A, TTF2, AKAP5, TSPYL4, SLC25A46, PRPF38A, ATP1A1, CYB5R5, JADE2, STARD13, GRM2, CCDC71, AIG1, TIFA, MRPS11, TAB1, ORAI2, CYTH3, PARS2, VAMP3, TICRR, DDX10, CPSF6, OGA, CSNK2A1, EFHD2, DAZAP1, PTPN14, MYO19, FANCE, VAPB, CIT, TMEM181, GPN2, SLC45A3, NUMBL, TIMP3, HSPA1L, TULP3, UBE2G2, ACVR1B, MRTFB, ASPM, RPL13, PUS7L, COLGALT1, TANGO6, NFIL3, KLHL21, NAGK, GNE, CKAP5, C6orf62, MAST2, KIF5A, PLAU, ETV5, ABCE1, G3BP2, CLDN12, SP2, ZBTB17, SKIL, SURF4, NAP1L1, ZNF341, LAMA5, UBE2QL1, TBX18, SLF1, NR1D1, SMAD5, NFATC1, TASOR, RSBN1L, GPR39, VPS13C, TGFB3, INPP4B, SBNO1, TGFB1, PAFAH2, RRP9, TOR1B, ZBTB33, RFXAP, CASC3, ZCCHC9, ASCC3, USP13, COIL, CCSAP, TMCC1, PRKAR2A, SAP30L, MSH2, ARID4A, RNASET2, NBAS, GPANK1, PGM5, MANBA, AMMECR1, ZSCAN12, UBE2S, SLC20A1, UBR4, FZD5, ADAMTS16, KSR2, KDM4A, VDR, CACNB3, MTMR1, USP12, DHFR, SCAF4, CCDC184, PHF21B, DENND2C, RASL11B, PTRH2, APBB2, IDH3A, ARHGEF17, EFNB3, SLA, JPH1, SMIM15, RUNX1, DNAJC16, EIF4A3, ZNF792, TMEM64, CAMTA2, POLQ, GSK3B, MAP2K4, PPP1R12B, ARHGAP18, TMEM161B, KIFBP, PPP3R1, MTMR6, TXNL4A, PHF20, RMND5A, FADS2, CPAP, FZR1, LDB1, ABLIM3, CNIH1, DHRS11, TLCD2, STX17, SERP1, DYNLT2, INO80D, STK16, SEC61A1, RASSF3, PRKACB, SELENOI, TRMT5, U2AF1, CCND2, SMTN, CRTAP, DTNA, CCNF, CEP72, HOXC8, SDK1, GPSM2, KDELR2, PAICS, PPP4R3B, RBM28, EPRS1, CAMK2D, AKT3, PELI2, EIF2AK2, UBE2L3, MRAS, ZNF574, PPP1R15B, DCP2, PGRMC2, JMY, EMSY, INTS1, FAM111B, CTCF, ZNFX1, KLF10, FBRSL1, LRRC8E, BMPER, USP25, API5, RPAP3, ADGRA3, CAMK1D, RNF216, GYG2, TSEN2, SLC35E4, ZNF391, WDPCP, ERCC6L, FBXO42, PIEZO1, VANGL1, VTI1A, PRPF40A, KANSL1L, TM9SF4, MAP2K7, RIOK2, WASF1, MNT, HELLS, KIFC1, TRIM27, SLC35C1, IRS1, RAVER2, SLC35D1, NDST2, ITGA5, GLRX, HOXC13, CMTM6, INIP, GAN, DIO2, FAF2, FBXO5, SET, ZCCHC8, NAA16, RBPMS2, PABIR2, VASN, PEG3, ZMAT3, ANXA11, SFXN1, TIGD7, RNF144A, NLE1, NUDT5, PPP1R3C, ELK4, NUP153, DCAF5, CCDC14, CREB3L1, DNAJB9, OCRL, GABPA, TSR2, SHQ1, RPL27A, CDR2, SOX13, TMEM245, GTF2E1, F2RL1, CCDC18, EEF1AKMT3, FAM171B, TBCCD1, TFAP4, RASSF5, IL27RA, MYBL1, WDR55, ATP5MC3, MRPS30, PILRB, TDRD3, SHOX2, FRMD4A, HACD2, ARHGEF19, STK17B, DMAC2L, ELP2, SLC11A2, GFOD2, FER, MOAP1, RSBN1, IL2RB, UGCG, NCAPG, ZBTB5, BRD7, ATF7IP2, FYCO1, HHAT, ABL2, ANKRD33B, FAM117B, INTS3, SGTB, DUSP5, RBM8A, ATMIN, GGA2, GGT7, TMF1, TXNDC16, GAREM2, ILF2, HCN2, ACER3, KCMF1, LHFPL2, TANC2, EXT1, CDC25A, TPT1, ANKRD28, SOX5, EXOC2, SHMT1, RPL37A, CACYBP, ATXN7L3B, KCTD15, PHF13, RYBP, EXPH5, EPB41L4B, SEMA3E, CARD10, BMAL2, BMP2K, CLDN1, PLCB1, ZNF860, FNBP4, USP54, DNAJC25, RALA, IRF2BPL, KIF26A, CEP57L1, ZNF827, KLHL15, ADGRG6, USP11, RHBDD1, SYVN1, CNTLN, ZNF623, CRMP1, CTDSP2, KMT2D, LRPAP1, SGTA, CAPN5, SOCS3, HOXA3, EPM2AIP1, SRCAP, FLNB, NUP58, BCL2L2, SHOC2, SETD6, RSL1D1, ARB2A, MRPL35, AFAP1, SAMD12, DTL, EEF1AKMT2, GNPDA2, NUS1, CLGN, CRLS1, EXOSC9, SLC25A37, GAS2L3, LIN52, DDI2, KIF3C, MCM5, BAG1, CWF19L2, ZNF512, PTCH1, ARF6, ITPR2, AOPEP, HOMER2, DMAP1, SIX2, MAP3K11, TUBGCP5, RO60, ATG3, TIAM1, GGA3, EIF2S1, STAT5B, SEC14L1, ZDHHC21, ZNF638, CCDC57, BNIP2, FAM8A1, SLC16A1, ESPL1, ZNF165, MTHFD1, FRMD5, KIF15, WDR33, TBC1D10B, AFF1, TMEM167A, PGM3, XYLT1, PDXDC1, CBX4, NSDHL, TTF1, TEF, CYB5A, HNRNPA3, CDC27, TMEM201, FUT1, RALGPS1, NEMP2, SMAD6, SLC4A8, TMEM184C, GPRIN1, MMS22L, ADAM12, FAR1, KIF2C, GSE1, ARFIP2, ARL6IP6, SREBF2, PELI1, PDE4A, ZNF134, WEE1, ZNF770, TOB2, PTPRM, BANP, PITPNB, SIAH2, CDK19, SURF6, FGFR3, WDR62, FAM222A, KATNAL1, LZTS2, PIK3R1, HMGA2, WDR24, KBTBD6, LENG8, YY1, NRAS, MEX3B, LRCH4, DDX24, GMEB1, GRSF1, ZNF480, HEATR1, TIPE1, FAM120B, NUMA1, ZNF703, SUCLG2, CNTN4, H2BC21, DHX36, TENT5C, SLC31A1, GPC6, NAA50, TACC3, VMA21, MGST3, UNG, NCAPD3, CACHD1, NACC1, IQSEC2, NEK6, UACA, MRPL42, PDCD1LG2, F8, TSPYL2, ALPK1, PIANP, PER2, NOC3L, NCOA5, MCUR1, TOMM20, IRF2BP2, PDCD6IP, TMEM9, RBL1, NOD1, PTK2B, SIVA1, LARP1, SLC35F2, PATZ1, RAI1, MAPK12, CEP350, BCL2, WIPI2, KLHL29, HR, C21orf91, BNC2, OSBPL2, CDC42EP1, CATSPER2, ZNF778, EFR3A, ELOVL6, NOVA2, EMP2, SYNE2, DNMBP, LRRC59, SMARCA5, PDE5A, RASSF2, PTBP3, KCNB1, MAP3K20, ERLIN2, PSTPIP2, REXO1, SERPINH1, PCIF1, ZNF280B, ZNF609, RAB3IL1, TRIM3, USP37, NR2F2, SYNPO, DNASE1, ZNF592, ATP2A2, NDRG1, ATXN7L2, HIC2, FOXO1, LDLR, NAT16, DDX52, ERCC6L2, BCL2L1, E2F7, SLC27A2, NINL, MRPS23, RIOX2, PHTF1, PURG, YTHDF1, SUMO2, TMEM116, APBA1, TRMT61A, LMBR1, BORCS5, PWWP2A, ATOSA, EIF1AX, CMSS1, HOMER1, RALGDS, RIT1, PTPN1, PPM1G, VPS37C, CPLANE1, PFKFB3, AGO1, OS9, DYRK1A, DCBLD1, HEXIM1, PRTG, FOXF2, HBEGF, CIPC, SCLY, LPP, DDX60, POLR2D, MPRIP, ZNF219, SUV39H1, SLC12A2, FAM199X, SLX4, SRC, ZNF678, PBRM1, MPHOSPH9, VAMP1, PALS1, TMEM250, PRICKLE1, LMF2, LIMD2, CCDC6, NARF, BAZ2B, KIRREL3, ARHGEF40, DPYD, ATP6V1C1, ZBTB21, TBKBP1, MICU1, GRPEL1, KLF6, BAZ1A, ZBTB2, MYO9A, YAF2, DCUN1D3, ATG12, TIAL1, EZH1, ESYT2, FRMD8, TFB2M, TMEM131, ORC1, ENSA, CSRNP1, BTBD9, LCOR, FOXO4, RBBP4, NDST1, SNRPD1, SPCS3, DHRS2, TOM1L2, RALY, LTB4R, ETNK1, PAPPA, GNL1, FOXN2, SLC5A3, FTSJ3, BICD2, CCDC127, KBTBD2, BAZ2A, SLX4IP, ERO1B, SDC4, SEC62, TTLL5, USP32, SPATA33, GPRC5A, AP5Z1, C1orf21, KCTD3, SOCS4, INVS, MED13, SOX7, RGS4, UMPS, SDE2, FKBP4, DIAPH2, NUDT16, CABIN1, KLF13, AMD1, RAB2A, FAAP20, ATP7A, ZBED3, TBCC, BMP2, TUBGCP4, ATP9B, UCN2, AKT1S1, TOP1, POLR3B, COL13A1, AGO2, C19orf12, MIDEAS, ARID1A, VCL, KIF20B, ARC, CGN, SIX4, C1orf216, BICC1, ARHGEF28, POLR2J3, WWTR1, RCOR1, MCM6, FAM168B, QSER1, MKX, RNF111, RTKN2, KLHL11, ATG7, WDR3, TMPO, WDR27, CERT1, TPX2, ACTR3, COPB2, BCL11A, PDGFRA, TRIM58, UTP14A, OGG1, MCM3, REL, MRPL57, TNPO2, LPIN2, SRPRB, MDM4, ZFHX3, RALGAPB, RHOV, RUBCN, CHD1, UFD1, PPARGC1B, RNF4, SMOC2, HEATR6, EGFR, CHST12, MEF2D, PRKD3, CCND3, PPP1R9A, EFCAB14, TMEM248, ANKRD36B, ATF7, GLG1, HSF2, C22orf39, MACF1, PXN, CSNK2A2, TTK, SPINDOC, CPLX2, NIPBL, KANSL3, AMER1, COG8, SAFB2, HERC1, ELOVL4, DLGAP5, MPZL1, PKD2, FIGN, COL5A1, SLC39A3, ZNF652, SASS6, ACTR1B, THSD7B, TIGD1, CHD7, CTC1, TRIM14, TSPYL5, CADPS2

Column: pnas.1912459116.sd11.xlsx-high_spatial_heterogeneity-Gene
Genes (331): ATP2B4, TMEM184A, VGLL3, GNAL, PRKCE, RNF19B, PXDN, MDM2, OTUB2, RNMT, ERRFI1, BNIP3L, PMEPA1, AEBP1, HDAC5, NID1, BMP4, FAM20C, CAV1, PARD6B, GALNT6, MXD4, LRBA, NRP1, CBX5, CDK14, ZEB1, NUP210, SSR3, TRAM2, DBNDD1, NES, LTBP2, SLC5A6, SOWAHC, TXNIP, LIMK2, PHGDH, DDR2, IGFBP5, EIF2AK4, C1RL, RHOBTB3, ANP32E, ANTXR1, SH2B3, SDC1, YPEL2, C1QTNF2, FSTL1, TNNT2, CARD11, SLC35E2B, KRT34, ZFP82, HKDC1, ABHD2, SVIL, EFR3B, DSCC1, PGCKA1, ZNF608, FGF18, DCLK1, SH3RF3, CRIM1, RSPO4, EREG, GNAZ, TBC1D4, ENG, MAP1A, MAP2, FGFRL1, NGFR, BTG2, ANOS1, EPAS1, TACC1, ZNF283, SPAG1, WARS1, EDEM1, CD180, SCEL, MYOZ2, TRAM1, KCND3, CNTN1, SERPINE1, NFIB, FASN, PNMA2, COL8A1, FAM171A1, TMED10, PTGFRN, RER1, PLEKHA6, NFIX, AEN, RAP2A, ZFP14, NADK, NANOS1, LPAR1, USP14, ZSWIM4, GXYLT2, PNPLA8, MMP14, IGLON5, RAB15, PHACTR3, SIRPA, ZFP30, KRT75, TENT5B, SDC2, PTCHD4, CORO1C, SKI, PLA2G7, SCARA3, DLGAP4, ABLIM1, F2R, CA11, ZBED6, KDELR3, KLF9, PODXL2, TGM2, PGPEP1, HOXB9, RELB, KITLG, TBC1D8, ALOX5, DHRS3, DDX17, LAMA1, GPD2, NR1D2, PDGFB, GAB2, HIF3A, B4GALNT1, DDX20, HUNK, BMI1, CD44, MN1, RNF26, RAP2B, VGF, PCOLCE, PGM1, FXYD6, COL16A1, SH2D5, NIBAN2, BRIP1, H1-0, MAOB, SNAI2, PKP3, NAP1L5, GLP2R, PLIN2, KIF4B, ZNF655, DSG2, MYL9, ENDOD1, TONSL, COL9A2, VAT1L, SPTLC2, APH1B, TCF19, GRAMD1C, MBNL3, MAOA, VMP1, PALM2AKAP2, MAP7, RBM14, THBS1, SLC27A4, SAPCD2, SORT1, SESN2, MET, ANXA8L1, SLC2A12, GRID2, GAS6, MMD, ITGAV, SERTAD4, BAIAP2L1, RAB11FIP1, EEIG2, MLLT11, STRA6, GALNT10, CCND1, AMOTL1, EIF4EBP2, MITF, ERG28, SYTL5, ALPP, NECTIN4, CBX7, RFTN1, MISP, RAB31, C11orf24, EHD2, LOXL4, AHNAK2, LPIN1, ZNF853, NAMPT, PROS1, TLCD4, VEGFC, AIF1L, IDH1, PRR36, CADM4, GALNT18, GLI3, MOB3B, C4BPB, FBN2, DPY19L1, SFRP1, GREB1, ARSI, CYFIP2, AMPH, MIMS1, CPED1, CABLES2, TPM4, PPP1R10, NXN, BHLHE41, GSG1, MFAP5, MGAT2, TNS3, SPRY2, ITGA3, AK3, TUFT1, PARD6G, TTLL12, RTN4R, SOX9, KIF5B, ENOSF1, CAMK2N1, CLIP3, SAV1, GOLIM4, BLM, SOX4, LOXL2, DSN1, SMAD3, ELOVL7, APOBEC3C, ITGA2, BHLHE40, TIGAR, TRIB3, EDA2R, ZNF395, ZBTB38, ANKRD1, GNG11, LAMB3, CDH4, PDGFRB, DPYSL2, AFAP1L1, FNDC10, ARHGAP29, KCNIP1, SYT11, BCAT1, XPC, PARP14, CSDC2, SLC7A5, A2M, TAP2, MAF, SRXN1, STAC, RAB3D, LCP1, NCF2, SSU72, PLEKHA2, OGFRL1, ARL5B, HAPLN1, DOCK10, SLC25A23, NAV2, ARHGAP28, SLC48A1, EPDR1, GNB1, DVL1, ZNF718, MIMS2, TGFA, MGAM, OLFML3, SQSTM1, FZD1, SHROOM3, AQP1, LBH, STEAP2

Column: pnas.1912459116.sd11.xlsx-moderate_spatial_heterogeneity-Gene
Genes (426): TRPC3, DOCK9, B4GALT6, FRMD3, CBLB, GGT5, TPPP, CXCL14, RAB39B, SAMD9, MNS1, FOXA2, DAW1, DRAM1, GREB1L, CENPB, COL5A2, ESCO2, PCDH17, SDK2, LYPD1, GAA, MYCBP2, CCN2, SHISA9, ZNF697, DUSP1, SH3PXD2A, BRI3BP, MAP1B, CYP26B1, OSBPL10, TNIK, AFF3, ALDH3B1, YBX3, MEX3A, F2RL2, COL4A1, HEG1, MCC, TBX3, DIXDC1, MAPRE2, RNF144B, SOX17, PPP1R15A, EPHA5, NAALAD2, SLC2A10, SDC3, PTP4A1, ADGRB1, STEAP3, FLRT3, CDC42BPG, ZNF672, PID1, OAF, GPC4, ARHGAP42, GJC2, PTPRG, MAN1A1, MAP3K1, FRAS1, MYH10, SLC9A7, YPEL1, PHLDA1, ALPK2, ENC1, PODXL, PHLDA3, PRKAR2B, DCBLD2, COL17A1, FOXN3, CACNA2D4, C1QL4, CD22, ABI2, TNFRSF21, CSPG5, PGM2L1, ENTPD7, IL6R, GFOD1, HTR1D, NFYA, LRRC15, ITGA6, SIX1, RASEF, APOL6, ADGRL2, ABHD4, SORBS2, CFAP54, ADAMTS12, SEL1L, CHRDL1, LAMP2, CTNND2, TCAF1, HOXB13, MOXD1, ZNF100, ARHGAP31, KLF3, CHST3, DDX39B, B3GNT3, NPC1, CACNA2D1, GALC, TNFRSF13C, LRP1, SLC17A5, STXBP1, IDI1, CHAF1B, PLXND1, RSPH3, POGLUT3, ACSL3, PLAGL1, ROR1, IER5, PLAT, LNP1, SYNC, OSMR, HAS2, CDC42EP3, PRICKLE2, CPEB4, CHD2, COL6A2, STMN1, INKA2, FUCA1, CPEB2, COL4A4, SERPINB7, MED12L, GP6, PRAG1, FAM43A, CTBP1, DCAF12L1, BMP6, ZNF300, JCAD, RBM26, ADGRL4, TAP1, CHST14, ZXDB, HTRA1, FZD7, GPR4, SESN3, REEP1, OSGIN1, RHBDF2, KLHL24, IKBKE, LAMB1, CYRIA, BTG1, NLRP3, PNKD, DENND2A, ZCCHC24, ZC3HAV1, FMN1, SLFN5, MFGE8, C1R, KAZN, GLIPR1, PTGFR, SERTAD1, NOTCH1, MCAM, ITGBL1, ANXA2, NEK10, COL12A1, NFKBIE, EGR1, RIMS2, NEFL, PRKAB2, ATOH8, PIM1, LAMC2, C6orf132, C1orf226, TPM1, SLC6A6, GLS, CAVIN2, NCAM1, TMEM43, SAMD5, KIF21B, DYNC1H1, RBP1, SAMD4A, MPP7, TMPRSS3, LOX, PPP1R14C, PHACTR2, SLCO2A1, LSS, NRIP1, KANK3, RNF122, ABHD15, DNAJC3, TSKU, PRUNE2, NR4A3, TGFBR3, ERFE, GFRA1, ATP10D, TNS4, TMEM92, DLC1, LZTS1, LRP5, FGD5, IGDCC4, COL11A1, MFSD6, NSUN7, ATP1A3, GEM, SLC12A7, ZFPM2, TMEM40, ZXDA, DPYSL4, GPT2, DYRK3, LEPROT, CLIP2, EBF3, THEM6, MROH1, CNTNAP4, CASD1, PDIA4, MEGF10, RAPGEF5, SMAD9, NOTCH3, QRFPR, DAG1, BARX2, SRSF6, GLIS2, TNFRSF9, LIN28B, TP73, HECA, PPP1R16B, NOS1, SH3PXD2B, ARAP2, EPHA2, GPR37, KCTD11, TSC22D1, SYT2, ZMIZ1, IDS, CCNG2, KCTD12, FEM1C, INSL4, GPR65, PTPRJ, MTCL1, RUNX2, OBI1, AKAP9, ADAP2, GOPC, DYSF, TOX3, SP4, NR3C2, DPYSL5, TGFB2, IKZF2, SLC38A1, LRRK1, ARHGAP23, ZNF114, LRATD1, GRAMD1B, SCD5, NAV1, ZNF566, ZNF780B, RAB30, STON1, SHANK2, DMKN, INHBA, IL17RD, CDH2, LIF, ACTBL2, GFPT2, DUSP10, SPSB1, CFAP58, HK2, HSPA5, TNRC6B, NOTUM, SCN5A, GPR27, KCNG1, MAP4, ETV1, KCNK6, P3H2, MMP16, CDS1, ILDR2, RPL12, JUN, MBOAT1, C3, SLC39A10, MTHFD2, ABCB1, ARL4D, ST3GAL1, E2F8, ITPRIP, TLR6, SPOCK1, SP110, SLC38A4, SLC16A2, TBC1D12, ZNF281, TPP1, NRIP3, BIRC3, OTUD3, VXN, SERBP1, PLPP3, SMOC1, CDHR1, IFFO2, LPL, STK31, LIMCH1, MYORG, FZD4, MVP, EFNA5, PLEKHA4, ERO1A, EPB41L4A, MYO3A, FBLIM1, DOCK2, NIPAL4, LRRN4, SEMA5A, DNASE1L1, CD1D, SUSD6, MAFA, NEBL, CDK5R2, PPM1E, OAS1, SLITRK4, OAS3, WNT5A, LRP11, CNIH3, PANX1, LAMP3, LONRF1, FGF2, SNX19, PER1, HRK, CXADR, PANK3, THRB, RASGRP4, OLR1, DIDO1, ARID5B, NIPAL1, PTGIS, GPC1, FAM181B, HERC3, COL26A1, GLI2, GPR153, BLACAT1, CCDC85A, RIN2, GABRA2, NOVA1, NCAM2, TMX4, ITPRIPL2, VGLL4, ITGB2

Column: pnas.1912459116.sd11.xlsx-no_spatial_heterogeneity-Gene
Genes (256): ERBIN, ROR2, ARL17A, CCDC15, TLL1, EFNB1, XIRP1, KCNA3, EPG5, MACROH2A1, CCRL2, SHISA2, PIK3CD, DAB2, SLC37A2, MUC15, BEND7, IL15, INSR, ABCB9, FKBP5, TMEM47, CACNB4, SOCS6, FBXW7, ADRB2, ADAMTSL4, RAB7B, STX11, SERPINE2, DGKH, RNF152, PLEKHO1, ZHX2, EPB41L3, OSBPL3, GRHL3, C11orf71, BICDL1, FN1, CA12, P2RY1, CXXC4, WNT2B, PLXNA2, MYCL, MMP15, PTGER2, NIPAL3, TRAK2, PCDH7, COL27A1, PRDM1, MXD1, COL4A2, ARHGAP5, STOX2, CHSY3, SANBR, TBC1D10A, SLCO4C1, CCL28, NELFCD, FAM167A, DMRTA1, THNSL2, AR, WWC1, TMEM200A, KCNG3, RPL38, MEIS1, NHS, EDN1, ARHGAP25, ABAT, PIWIL3, SCN4B, SUSD5, UPP1, RBM25, PLOD2, CARS2, ZNF519, ASTN2, ZSWIM9, CHST1, TCF4, XDH, TNFSF4, HCN4, LRRC8C, PDK4, SLC18A2, MAML2, EGLN3, SNX5, MRPS25, TTLL1, S1PR1, CD274, NET1, RPL36A, FOXF1, PCID2, HOXB5, ITGB8, CYP2S1, TINAGL1, CSRP1, SNTB1, NPAS2, ZBTB10, RABGGTB, DNM1, FRMD6, ABHD13, ALOXE3, GMIP, TM4SF1, PDGFRL, USP53, TLN2, DENND3, SLC44A5, GSDME, NDFIP2, SLC30A1, SOX2, SLC4A4, C14orf132, DPPA4, NFATC2, DSEL, CSF1, PCDH18, ZNF354A, B2M, TMTC1, PKM, SYN1, CMIP, SCARB1, PDLIM5, CCIN, HAP1, DNAJC6, TPBG, NSUN6, FGD4, FGD6, ARNT2, SYT17, OLFML2A, CD109, SRGAP2, TAL1, SLC26A2, TSPAN5, CCM2L, KLHL4, ARID3B, DEPP1, BCL11B, SYCP2, DOCK11, PHLPP1, FBN1, NEDD9, MAN1B1, PDZD2, SLAMF7, BMP7, RGMB, PDE1C, CCDC71L, TMEM154, LRP8, C1QTNF6, BBS12, EMP1, ARHGAP42, ZNF365, DORIP1, CHST11, CHRNA9, SETDB2, TAF1D, FAM169A, PADI3, ICOSLG, RORA, TNFAIP3, RPS14, C1orf116, SRSF10, PPME1, ERG, RPS27L, RUFY3, BRI3, OASL, DNAJA4, EIF4A2, ZNF91, TFPI, POM121, LTBP3, SYP, ANKRD36, KDM7A, RBM5, GARNL3, FAT4, CCBE1, PDE7A, CASP10, NEDD4L, POTEI, ABCB4, KCNF1, SALL4, ANO4, NUAK2, PLD1, FBXL3, TGIF1, C2CD3, C5AR1, SYNE1, GALNT17, CASP4, PCDHGB5, ZNF483, APOLD1, CX3CL1, NFASC, TSC22D3, MAML3, NLGN4X, TESK2, PTPRH, ONECUT2, TRABD2B, LRRN2, SLC46A3, ZNF280A, ADAMTS15, TMCC2, STC1, NPTXR, MAGEL2, NATD1, TRIM73, EPHA4, PHLDB2

Column: pnas.1912459116.sd07.xlsx-C1_diffgexp-Gene
Genes (330): PGM2L1, RRP8, HMGB3, KPNA1, RAB8B, RPL13, AIFM2, HNRNPDL, FBXO30, CIPC, TNPO1, FTSJ3, PRPF38A, BAG4, SIRT1, TIPE1, NABP1, NARF, LTV1, DHRS11, CHUK, UBE2K, RC3H1, RASSF3, EIF2B4, GRPEL1, POLR2D, KLHL21, FAM117B, UFM1, TSPYL2, ARFIP2, KCTD2, ARID4A, CCSAP, STX6, OGA, ZFP36L2, RAB5B, MPHOSPH10, SMIM15, UBE2G1, TSLIG2, CENPL, EFCAB14, ZC3H12A, NLE1, TSPYL1, KLF10, TBCC, SRF, TERF2, EFNA3, HEXIM1, TRIM13, ITGA5, FRAT2, RPS29, AMD1, ENC1, FAR1, DERL2, TOMM34, TENT5B, FKBP14, KRAS, TOB2, ZFTA, SOCS4, SKIL, RPL27A, RIT1, PDLIM2, ZNF24, ATG12, DCUN1D3, SDAD1, YTHDF3, SLC39A9, RRAGC, NR1D2, IST1, SLC17A7, ARHGEF40, CALM1, LNP1, MRPS23, TMEM248, SOX13, TBKBP1, PHF13, MTMR12, AP5B1, SNAI1, KIF2C, HSPA13, HOXC13, HTR1D, NUFIP2, SNN, TMEM167A, BAG1, RPF2, DYNLT2, RAD21, ERO1B, SLC7A6OS, MOB1B, FZD7, CACNB1, PPP4R2, BLACAT1, EAF1, KIF5B, GPSM2, PEDS1, SREK1IP1, PPTC7, PLXNA3, PMS2, PSMG4, IFFO2, ETV3, RAB22A, ZNF12, AGO1, ZPR1, USP24, SPATA2, HAPSTR1, PRKCD, DVL3, SLC61A1, ILF2, ZNF134, POGK, GAS2L3, TYW3, UTP14A, WIPI2, RBM27, SRSF6, NUS1, PPP1R3C, TOR1B, CKAP2, RYBP, RPL37A, SAPCD2, LARP4, DNAJC25, RBBP4, ATP6V1C1, DDX21, MCM5, PDRG1, ZNF275, SPSB1, MRPL35, TRIB1, GCC1, TMEM167B, ATXN1L, ZNF844, CTR9, ATMIN, MGAT2, RBM8A, SOCS6, TBX3, SAR1B, CBX4, SPTY2D1, UNC119, REL, PTRH2, LUZP1, MAP4K2, NCOA3, ARID3A, KIF4B, USP47, ZSCAN29, LZTS2, VAMP1, AFF4, KIF3B, TXNL4B, LYSMD3, GPN2, GNL1, TOMM20, SLC10A5, RNF26, SLC25A36, KIF18A, CCNT2, TTF1, ZNFX1, ZNF557, MEX3A, ZBTB26, CPSF6, DDI2, CDC42SE1, IREB2, TTK, SYNPO, ZNF280B, JMJD6, MSH6, RPL14, KLHL11, TM2D2, HOXC11, TOP1, TIGD1, VPS37B, USP3, DCAF5, SH3GLB1, YY1, REEP5, IVD, TMF1, RBM12, EIF3F, GTSE1, ZNF518B, EPHB3, EIF4A3, ZBTB18, TEF, DCAF4L1, ARID3B, SYS1, C1orf52, CKAP5, KLHL15, PHAX, CEP295NL, SGTB, PPP4R3B, SAP18, STARD8, SETD6, UBTD1, ARRDC3, HOMER1, SIX4, ZBTB33, CSNK2A2, EIF5A2, PEX19, RALA, LIN7C, SLC71A1, KIF14, SGO2, SCAF11, FOXC1, PPP1R9B, IRF2BPL, TAF7, DLGAP5, SERF2, HOXB5, BEND7, RPL37, SNX9, TPST2, SPINDOC, ZNF778, ZNF480, NDE1, UBXN7, SPRING1, SLC35C1, BHLHE40, ZNF322, BUB1B, TPX2, C1orf216, NRAS, ARRDC4, CSRNP1, ASPM, UBE2Q1, KPNA6, PAICS, LHFPL2, CENPF, PHLDA1, ELOA, WDR26, HIC2, MEF2D, PIF1, COA7, RAB35, GFOD2, PPP3R1, KDM7A, CDC27, MRPL32, DCUN1D4, CSRNP2, KLHL18, RSL1D1, EEIG2, FEM1B, SBNO1, BICD2, FKBP11, FAM43A, CCDC86, LRRC8E, ATP2A2, HOXC8, NR1D1, BNIP2, SCLT1, FAM199X, BAZ2A, ZNF703, ACVR1B, NFATC1, HOXA3, WDR73, PIM1

Column: pnas.1912459116.sd07.xlsx-C2_diffgexp-Gene
Genes (195): FANCE, ZMIZ1, TNIK, MCMBP, ZNF354C, PNMA2, TMEM37, PABPC4L, CECR2, HS6ST1, DTX4, MSH2, MAP3K1, MCM3, NUDT11, CA12, RRP9, ROR2, BEND3, USP37, AR, MMS22L, PAQR4, GMPS, PLPP3, SIVA1, CSPG5, TBKBP1, RBMXL1, SERPINH1, MCM5, ORC1, ABCC4, ILF2, HACD2, LARP1, CACHD1, BCL11A, TRAM2, CYB5A, LDB1, WDR76, REEP5, GATA3, MN1, ARHGAP29, LIMCH1, MTBP, SRPRB, TBL1Y, SLC1A3, MPZL1, RASSF2, TEX261, CACNB4, SLC35F2, HOMER1, SFXN1, E2F2, CBX2, UNG, PLOD1, THY1, AKAP5, TUB, THBS1, GINS2, SYT2, IMPDH2, PASK, RAVER2, PAICS, OSBPL10, SH2B2, GALNT2, MMP16, NOVA2, CHD7, CASP8AP2, ANKRD33B, UPF3A, ADGRB1, RNASEH2C, PIK3C2B, TOR3A, SMO, FBXO41, ABCE1, BMS1, ZNF367, CADM4, GAREM2, MCM8, PALS1, PTCH1, KLHL23, ZNF141, SALL2, NRIP1, SMARCA5, TTC7A, ZNF608, ADGRL2, HNRNPF, STEAP3, HIP1, FARSB, ZNF618, KCTD15, PRKAR2A, EPB41L4B, HTATSF1, MNT, ATP2B1, HELLS, ARL5A, CDC25A, PELI2, SLC5A6, CCDC6, HNRNPU, EIF1AX, ADGRA3, SPICE1, ATP1A1, TRIL, FKBP4, DTL, PPARGC1B, TRIM14, UBA52, SEMA3F, LRFN1, IQSEC2, TANC1, GLI2, BRINP1, NUCLEOLIN, PHLPP1, PDGFRA, LRRC4B, TGFBR3, DPYSL2, FSCN1, UBQLN2, TTYH2, DOCK10, GPRIN1, MYO1B, PER2, KIRREL1, KDELR2, TNFRSF21, IQSEC1, ALDH18A1, FBXL20, FAM111B, NECTIN1, EFHD2, PHF21B, CHAF1A, CDC6, NUDT21, SYTL4, CACYBP, SERTAD4, CAPN5, RNASET2, NASP, EFNB3, FAM222A, FZD3, PRICKLE2, STT3B, C1orf216, MGAT3, AK4, HDLBP, EXOSC9, PDGFRB, PDS5A, JPH1, SF3A3, ARHGEF19, ST3GAL1, MCM6, IRS1, CDT1, FBXO17, RBBP4, MCM10, STK10, PALD1, BCAT1, E2F1

Column: pnas.1912459116.sd07.xlsx-C3_diffgexp-Gene
Genes (113): DDX39B, PHLDA3, ZDHHC2, GINS4, IGSF8, CYP26B1, SDC1, GCC2, RASEF, MCM10, PARD6G, EIF2S3, ABHD15, IFNAR2, IKBKB, CHAMP1, FAM111B, E2F7, MYO18B, LOXL2, CSMD3, MSH2, EDA2R, SESN2, DUSP16, PPP1R15A, WDR76, AP3M2, E2F1, MDM2, MISP, ACTR1B, ZCCHC3, INKA2, BTG2, LAMC2, MEGF9, ELOVL7, FASTKD5, NHLRC3, ARHGAP42, SAV1, PKP3, CIC, LZTS1, TIAM1, FGD6, POLD3, DTX3L, IFNAR1, SPAG1, SUSD6, DSCC1, AEN, GART, VPS13C, USP53, GREB1L, SNX18, INSR, AIF1L, ALOX5, FUCA1, ZMAT3, DCP1B, DLC1, TCF19, SIRPA, SCAF4, CDC6, PARD6B, HUNK, DYSF, FGFRL1, POLH, TONSL, PRAG1, SLC44A5, NOTCH1, MIMS2, TGFA, BLM, CDS1, KLF5, PAQR4, MBLAC2, ZNF483, MCM6, CCDC71L, ANKEF1, ASCC3, SFRP1, PPP1R14C, LIMK2, RPS27L, HDAC5, VAV2, ARID5A, ZC3HAV1, PTGFRN, ZNF672, MROH1, CNOT7, MFGE8, PARP14, BCL2L1, C1RL, TIGAR, NFATC3, STK35, VMP1, MAP7, ARHGAP44

Column: pnas.1912459116.sd07.xlsx-C4_diffgexp-Gene
Genes (184): ILDR2, ATP7A, CREB5, MMD, LRCH2, SEC14L1, SP2, DOT1L, TMPO, ADCY1, AKT3, WDHD1, KATNAL1, HEG1, TRIM58, OCRL, LHFPL6, ATP13A3, RUSC2, HADH, GLRB, CSGALNACT2, USP1, SP1, MYO18B, KCNQ3, ESCO2, SH3GL2, ANKRD1, RICTOR, ITGB1, TAB1, GMEB1, PHIP, JADE1, PPP1R12B, CEP128, UNK, INPP5F, RASEF, TMEM47, POLQ, GNA13, MARF1, WBP4, NHLRC3, ABI2, PBRM1, C9orf72, SMC1A, CCDC15, MAN1A1, RTKN2, POLA1, SMG9, EMP2, HERC3, H2AC11, CNTLN, VPS37C, TULP3, ERCC6L2, LMF2, SREBF2, RNF144A, MNS1, MMP24, SUPT16H, TTI1, UBR7, BCL2L1, PYGO2, ZNF333, KNTC1, C1QTNF2, ADAM22, RBL1, DMXL1, AFF1, CPAP, PCNT, TP73, SLF2, SSH1, TIMELESS, MBOAT1, TMEM42, GHR, GTPBP1, PABPC1L, PLEKHM3, VSIG10, PLCB1, FAM20C, DTNA, DOCK5, KAT2B, AMPH, SLC48A1, CPLANE1, LCOR, ARID1A, DLST, ENPP4, NUP50, EPHA2, PTAR1, HNRNPR, ZNF438, PTPRM, POLH, BLM, BRIP1, RNF213, CCHCR1, SLC4A4, NCAM1, BICC1, CDKAL1, NOVA1, ME1, JOSD1, DYRK1A, GINS1, RAB11FIP1, AFDN, LENG8, TMEM245, MYBL2, SLC16A12, LRRK2, SMCHD1, DOP1A, DSN1, INSIG2, HIRIP3, MYO3A, NCAPD3, KIF21A, TBC1D10B, MDM4, MMUT, NUP43, SPRED3, C1orf198, ENSA, INTS3, FGD1, EPB41L4A, ADGRV1, AMOT, POLD3, KIFBP, PHF2, FANCD2, KIF15, SLC1A4, ATAD5, DPY19L1, GRID2, GMEB2, PCIF1, E2F7, DNAJC14, GLCCI1, IKZF2, ALG9, NCOA7, SYNE2, BANP, PNPLA8, ARHGEF17, GPD2, KLHL29, LNPK, CCP110, ANO5, DSCC1, TCF19, CDCA5, CDC5L, NR2C2, RANBP9, MB21D2

Column: pnas.1912459116.sd07.xlsx-C5_diffgexp-Gene
Genes (250): CKAP2L, LIX1L, PIKFYVE, FADD, PIF1, PPIL1, CEP164, ESPL1, NIPBL, TIPE1, RNFT2, LRCH4, UACA, PDP2, LTV1, HMGA2, CDK19, MCL1, HNRNPUL2, MUL1, CCDC71, TANGO6, MOB3A, TOP2A, GGA3, CENPI, PHF20, STK17B, ATF7IP2, ZNF165, EEF1AKMT2, ASPM, KBTBD2, SFPQ, CCSAP, UNKL, TENT4A, SLC45A3, PILRB, CDC42SE1, PPP1R10, ZNF518B, SAMD12, CDR2, SLC26A2, SGO2, UBE2S, BUB1B, ZNF574, EFR3A, ARHGAP11B, NOTCH2, WDR75, HOXB13, KIF18A, SLX4, SDK1, FZR1, WEE1, IVD, NAV3, DESI2, SKA2, DLGAP5, NCOA5, MICAL3, NCOA3, CDKN2C, TTK, KIF15, HMGB3, FAABTP, DCAF7, KIF5B, TM9SF4, RESF1, KIF11, MAPRE1, MYEF2, RNF4, RGS3, USP24, HTR1D, RUNX1, FGF5, CDC42EP2, SIN3B, RCOR1, PNPT1, FRMD4A, COIL, TICRR, STARD8, CDC27, ERCC6L, GPSM2, MAP2K4, GOLPH3L, GTF2E1, DZIP3, RHBDF2, MTCL2, RANGAP1, TACC3, CLASP1, KIF21B, KIF14, CTCF, SUV39H1, DCAF16, TAF5, SEMA4C, KIF2C, QTGAL, CALM2, QSER1, ZNF449, ZNF217, TOMM70, APH1B, FBXO5, ZNF24, TPX2, EXPH5, GTSE1, ZNF850, SLC35F3, ZFAND4, PAFAH2, DYRK3, OSBP, ZNF318, SRGAP2, ARHGAP12, TNPO1, OSER1, UBLCP1, NEURL1B, MKX, DCP2, SKA1, ACSL4, NAV2, ARL4D, ZNF407, RNF141, CEP350, ITPKC, TPO, CLDN12, CIT, GEN1, KIF4B, GEM, ALPK1, SEC22C, ADSS2, CCDC18, RSBN1, SH3RF2, FER, GAS2L3, PAK4, MTMR12, TLNRD1, UBASH3B, TSPAN17, CCNF, PCF11, NSUN7, MEX3A, TOMM34, SSR2, VPS36, USP13, CAB39, ANP32E, NLK, FZD2, SAPCD2, F2RL1, RASA3, CKAP2, QRICH2, PLEKHH1, RP2, FDXACB1, NEU3, NDE1, RPS14, SEMA3C, JADE2, SHCBP1, KIF20B, KIFC1, RASSF1, KCTD9, EXOC8, RAD21, CWF19L2, RBSN, ETV5, GPR3, CYTH2, ZCCHC14, WDPCP, RNF216, LBR, GIT2, MTMR6, TNPO2, SCLT1, UBE2G1, BEND7, PIM1, RNF26, HHAT, NEIL3, DNAJC16, RLF, WDR62, INTS9, FRMD5, MGAT2, AGAP1, WWP2, LDLR, METTL13, VANGL1, NCAPG, RNF169, ARL4A, CENPF, ZCCHC8, HASPIN, KDM4A, C2orf69, RPS7, ANKRD28, HP1BP3, FNBP4, CBLL1, CKAP5, FAM120B, FNIP1, FBXO10, ANKRD50, PATZ1, FOXA2, SMTN
